Paper: PMC13695247
Gene lists read by software from the paper's tables and supplementary files (Rummagene). Names were converted to human gene symbols, whatever the organism studied; row order is not kept.

Column: mmc2.xlsx-Sheet2-Upstream
Genes (27): ALG3, APRT, BEAN1, BICDL1, C1orf94, CAP2, CFAP410, CLDN19, CSF2, DBF4, EIF4ENIF1, HSD17B2, IRF1, MARK1, MORC1, MTERF4, NOC2L, PCDHGC3, PIK3CA, PTX3, RAD9B, SERP1, SIMC1, SLC7A14, SLC7A4, TRAPPC2L, UBE2B

Column: mmc2.xlsx-Sheet2-Downstream
Genes (27): ADAMTS8, AGTRAP, AK9, ATR, CMKLR1, CNGA2, CPLX2, CPTP, CUZD1, ECE2, EPHB3, FARP2, GALNS, HTR4, KIF1A, KLHL3, KNTC1, MMP17, MTMR3, NLGN1, PDPN, PFN2, TBC1D1, TBL1XR1, TFDP2, TMOD3, USP30

Column: mmc2.xlsx-Sheet2-intron_variant
Genes (153): ACAP3, ADAMTS7, ADAMTSL3, ADGRA3, ALDH1A3, ALK, ANKRD11, AP1B1, ARNT2, ARVCF, ATP1B3, ATXN2, BBS4, BNC1, CABIN1, CATSPER4, CDC42, CDH11, CDH13, CDK2AP1, CDYL2, CEP63, CHEK2, CHSY1, CLDN15, CLIP1, COPA, COPS2, CORO1C, CROT, CRYBB1, CSMD2, CUL3, DDX60, DENND2B, DGCR2, DLGAP2, DNAJC1, DOCK2, DRD1, EIF2A, EIF4G3, EPHB1, EPHB2, ETS1, FAM120B, FAT2, FBN1, FBRSL1, FBXO2, FNDC3B, FRAS1, GALNS, GNB5, GPC1, GPC2, HYDIN, ICMT, IGF1R, IGSF10, IL22, INCENP, IRS1, ITFG1, JPT2, KCNIP1, KDM2B, KIAA1671, KLHL17, KLHL3, LARP1, LECT2, LEO1, LPCAT2, LRRC38, LSM14A, MDGA2, MED12L, MED13L, MEIKIN, MIIP, MINDY4, MMP11, MMP17, MTMR2, MTMR3, N4BP1, NCOR2, NLGN1, NTM, NUP153, OPCML, OSBP2, OTUD7B, P3H1, PAK2, PCCB, PDE3B, PDP2, PELI2, PHKB, PITPNM2, PLA2G15, PLCH1, PPP2R3A, PPP2R5C, PRDM16, PTPN11, PUSL1, RAPGEF4, RHOJ, RNFT2, RTN4R, SDK1, SEMA6D, SEZ6L, SFI1, SGCD, SIK3, SKI, SLC25A40, SLC25A48, SLC7A5, SPATA16, SPOCK1, SPPL3, SPRING1, SRRM4, STAG1, STK25, SUSD2, TBX5, THAP4, THOC3, TJP1, TMCO4, TMEM45A, TRA2B, TSPAN4, UBA2, UBAP2L, URI1, VEPH1, VPS8, WDR59, WSCD2, WWTR1, XRN1, ZBTB24, ZC3H18, ZNF423, ZNF469, ZNRF3

Column: mmc2.xlsx-Sheet2-3_prime_UTR_variant
Genes (9): ADORA2A, ALKBH2, C10orf88, DGCR6, NCSTN, PITPNB, RNF13, SUDS3, TBL1XR1

Column: mmc2.xlsx-Sheet2-synonymous_variant
Genes (5): EPHB1, GPN3, ILKAP, MYO9A, VPS29

Column: mmc2.xlsx-Sheet2-missense_variant
Genes (5): ADAR, C1orf167, KNTC1, NUP210L, PASK
